Paper: PMC10561057
Source: Rummagene, which extracts columns of genes from supplementary tables. Genes are given as human symbols even where the study used another organism, and not in the table's order.

Column: main.nxml--Gene; mmc5.xlsx-Sheet1-Table_S4_40_drugs-_FDA_approved_drugs_were_discovered_by_correlation_analysis_in_CellMiner
Caption: a result, five genes were identified: RNF2, YBX1, EZH2, CAD, and PSMD1 (Fig. 2a,b; **Table 1**)  Univariate, multivariate, and LASSO-Cox analysis of the five candidate genesCoefficientsYBX1PSMD1CADEZH2RNF2
Genes (5): CAD, EZH2, PSMD1, RNF2, YBX1

Column: mmc2.xlsx-Sheet1-Table_S2_529_first_neighbor_genes_of_DNB_list_from_gene_regualtion_network
Caption: Supplementary material
Genes (529): ACTL6A, ADNP, ADRB2, AHR, AIMP1, AKT1, AKT2, AMBRA1, APC, APLP2, APP, AQP9, AR, ARHGDIA, ARID1A, ARID1B, ARID5B, ARNT, ARRB1, ATF1, ATF2, ATF3, ATF4, ATF7, ATXN3, AXIN2, BACH1, BACH2, BAG3, BAG6, BCAR1, BCL2, BCL2L1, BCL2L11, BCL3, BCL7C, BCORL1, BEX1, BHLHE41, BIRC2, BIRC3, BMP6, BMPR2, BPTF, BRCA1, BRWD1, BTRC, CAD, CALM1, CAND1, CARM1, CASP10, CASP3, CASP8, CBL, CCDC6, CCDC8, CCND1, CCNE1, CCT2, CCT3, CCT4, CCT5, CCT6A, CCT7, CCT8, CDC42, CDC5L, CDH1, CDK11A, CDK2, CDKN1A, CDKN1B, CDKN2A, CDKN2C, CDT1, CDX2, CEBPA, CEBPB, CEBPZ, CENPB, CFTR, CHD3, CIITA, CLEC4M, CMTM4, COPS2, COPS3, COPS4, COPS5, COPS6, COPS8, CREB1, CREB3, CREB3L1, CREB3L3, CREB3L4, CREB5, CREM, CRK, CRTC3, CRY2, CSNK2A2, CTCF, CTNNB1, CUL2, CUL3, CUL4A, CUL4B, CUL5, CUL7, CUX1, CXCL16, CXCR2, DCP1A, DCTN3, DDB1, DDB2, DDX20, DEAF1, DEFB1, DNMT1, DPF2, DPF3, E2F1, E2F2, E2F3, E2F4, E2F5, E2F6, E2F7, EBF1, ECD, EED, EEF1A1, EEF1G, EFTUD2, EGFR, EGR1, EIF4EBP1, ELK1, ELK3, EMD, EP300, ERCC8, ERG, ESR1, ETS1, ETV1, EWSR1, EZH2, EZR, FABP3, FAF2, FAS, FBL, FBXO25, FBXW11, FBXW7, FCGR3B, FEN1, FGF16, FGF5, FLI1, FLNB, FOS, FOSB, FOSL1, FOXC1, FOXD1, FOXD3, FOXI1, FOXJ2, FOXL1, FOXO1, FOXO4, FZR1, GABPA, GANAB, GAPDH, GATA1, GATA2, GATA3, GDF7, GEMIN4, GEMIN5, GLI1, GLI2, GLI3, GNB2, GPI, GPS1, GRK5, GSK3B, GSTP1, GZMB, HAMP, HAX1, HDAC1, HDAC5, HDAC6, HDAC7, HDAC9, HIC1, HIF1A, HIVEP1, HMOX1, HNF1A, HNF4A, HNRNPD, HOXA9, HSF1, HSF4, HSP90AA1, HSPA4, HSPA8, HSPD1, HUWE1, ID2, IGF2BP1, IKBKB, IKBKG, IL10, IL13RA2, IL19, ING1, IPO9, IRF1, IRF3, IRF7, IRS1, ISG15, ITCH, ITGA4, JDP2, JUN, JUNB, JUND, KAT7, KDM5B, KHSRP, KIF5B, KLF1, KLF12, KLF2, KLF5, KRT8, LEPR, LMO2, LMO4, LRP6, MAP2K1, MAP3K1, MAP3K14, MAP3K4, MAP3K7, MAP4, MAPK1, MAPK8, MAPK8IP1, MAPK9, MAPT, MAX, MCC, MCM2, MCM7, MDM4, MECOM, MED24, MEF2A, MEIS1, MICAL1, MID1, MID2, MITF, MLLT1, MPP1, MSN, MST1, MTF2, MTOR, MUC1, MXI1, MYC, MYOCD, MZF1, NBR1, NCOA1, NCOA3, NDRG1, NEDD4, NFAT5, NFATC1, NFATC2, NFATC3, NFATC4, NFE2, NFE2L1, NFE2L2, NFIC, NFIL3, NFKB1, NFKB2, NFYA, NFYB, NFYC, NIN, NKX2-2, NOS2, NOTCH1, NOTCH2, NOTCH3, NR2F1, NR3C1, NR4A1, NRP2, NSFL1C, NTF3, NUB1, NUFIP1, NUP98, OBSL1, PARP1, PAX2, PAX5, PAX6, PCGF1, PCK1, PDE4D, PFDN5, PGR, PHF10, PIAS1, PIAS2, PKM, PMAIP1, POP1, POU2F1, POU3F1, POU3F2, POU5F1, PPARA, PPARD, PPARG, PPARGC1A, PPM1B, PRKACA, PRKAR1A, PRKCA, PRKCB, PRKCZ, PRKD1, PRKDC, PRMT5, PSEN1, PSMA1, PSMA3, PSMA4, PSMA5, PSMA7, PSMB1, PSMB3, PSMB4, PSMB5, PSMB9, PSMC3, PSMC4, PSMC5, PSMC6, PSMD1, PSMD10, PSMD11, PSMD14, PSMD2, PSMD3, PSMD4, PSMD5, PSMD8, PSME2, PSME3, PTK2, PTN, PTPN1, PTPN11, RAD23A, RAD23B, RAF1, RARB, RASSF1, RBM15, RBPJ, RBX1, REL, RELA, RELB, REST, RFX1, RHOA, RICTOR, RNF11, RNF2, RNF220, RNH1, RORA, RPL36AL, RPLP1, RPLP2, RPS12, RPS2, RPS21, RPS6KA1, RPS6KB1, RPTOR, RSU1, RXRA, RXRB, RXRG, RYBP, SEC24A, SENP3, SERPINB3, SF1, SF3B1, SIRT1, SIRT7, SLA, SMAD1, SMAD2, SMAD3, SMAD5, SMAD7, SMAD9, SMARCA1, SMARCA2, SMARCA4, SMARCB1, SMARCC2, SMARCD1, SMARCD2, SMARCD3, SMARCE1, SMURF1, SMURF2, SMYD2, SNAI1, SNAI2, SNRNP70, SOX2, SOX9, SP1, SPAG9, SPI1, SPIB, SREBF1, SRF, SS18, STAT1, STAT2, STAT3, STAT4, STAT5A, STAT6, STAU1, STK11, STK11IP, SUMO1, SUPT3H, SUPT6H, SUZ12, SYN1, SYNCRIP, SYVN1, TAL1, TBP, TCF3, TCF4, TCP1, TFAP2A, TFAP2C, TFAP4, TFCP2, TKT, TLE1, TLX2, TONSL, TOP1, TOP2A, TOPORS, TP53, TP73, TPM4, TRAF2, TSC1, TSC2, TUBA1A, TXNL1, UBE2L3, UBE3C, UBQLN1, UBQLN4, UBR5, UBXN6, UBXN7, UCHL5, UNC119, USF1, USF2, USP40, USP7, VCAM1, VIM, VRK2, VTA1, WDR62, WWOX, XIAP, XPC, XPO1, XPO6, XRCC6, YBX1, YWHAZ, YY1, ZBTB1, ZBTB16, ZEB1, ZHX1, ZIC2, ZNF219

Column: mmc6.xlsx-Table_S6_GeneList__IRGsEPGs-Table_S6_Gene_list_of_IRGs_and_EPGS
Caption: Supplementary material
Genes (2068): A1CF, A2M, ABCC4, ABRAXAS1, ABRAXAS2, ACKR1, ACKR2, ACKR3, ACKR4, ACO1, ACTA1, ACTB, ACTG1, ACTL6A, ACTL6B, ACTR3B, ACTR5, ACTR6, ACTR8, ACVR1B, ACVR1C, ACVR2A, ACVR2B, ACVRL1, ADA2, ADAR, ADCYAP1R1, ADIPOQ, ADIPOR1, ADIPOR2, ADM, ADM2, ADNP, ADRB1, ADRB2, ADRM1, AEBP2, AEN, AGER, AGRP, AGT, AGTR1, AGTR2, AHNAK, AICDA, AIMP1, AIRE, AKT1, AKT2, AKT3, ALB, ALKBH1, AMBN, AMELX, AMH, AMHR2, ANGPT1, ANGPT4, ANGPTL1, ANGPTL2, ANGPTL3, ANGPTL4, ANGPTL5, ANGPTL6, ANGPTL7, ANOS1, ANP32A, ANP32B, ANP32E, ANXA6, AP3B1, APBB1, APEX1, APLN, APLNR, APOBEC1, APOBEC2, APOBEC3A, APOBEC3B, APOBEC3C, APOBEC3D, APOBEC3F, APOBEC3G, APOBEC3H, APOD, APOH, APOM, AQP9, AR, ARAF, AREG, ARG2, ARID1A, ARID1B, ARID2, ARID4A, ARID4B, ARRB1, ARTN, ASF1A, ASF1B, ASH1L, ASH2L, ASXL1, ASXL2, ASXL3, ATAD2, ATAD2B, ATF2, ATF7IP, ATM, ATN1, ATR, ATRX, ATXN7, ATXN7L3, AURKA, AURKB, AURKC, AVP, AVPR1A, AVPR1B, AVPR2, AZGP1, AZU1, B2M, BABAM1, BABAM2, BACC1, BACH2, BAHD1, BANP, BAP1, BARD1, BAZ1A, BAZ1B, BAZ2A, BAZ2B, BCL10, BCL3, BCOR, BCORL1, BDNF, BECN1, BID, BIRC5, BLNK, BMAL1, BMI1, BMP1, BMP10, BMP15, BMP2, BMP3, BMP4, BMP5, BMP6, BMP7, BMP8A, BMP8B, BMPR1A, BMPR1B, BMPR2, BPHL, BPI, BPIFA1, BPIFA2, BPIFA3, BPIFB1, BPIFB2, BPIFB3, BPIFB4, BPIFB6, BPIFC, BPTF, BRAF, BRCA1, BRCA2, BRCC3, BRD1, BRD2, BRD3, BRD4, BRD7, BRD8, BRD9, BRDT, BRMS1, BRMS1L, BRPF1, BRPF3, BRWD1, BRWD3, BST2, BTC, BTK, BUB1, C3, C3AR1, C5, C5AR1, C5AR2, C8G, CACYBP, CAD, CALCA, CALCB, CALCR, CALCRL, CALR, CAMP, CANX, CARD11, CARM1, CASP3, CAT, CBL, CBLB, CBLC, CBX1, CBX2, CBX3, CBX4, CBX5, CBX6, CBX7, CBX8, CCK, CCL1, CCL11, CCL13, CCL14, CCL15, CCL16, CCL17, CCL18, CCL19, CCL2, CCL20, CCL21, CCL22, CCL23, CCL24, CCL25, CCL26, CCL27, CCL28, CCL3, CCL3L1, CCL3L3, CCL4, CCL4L1, CCL4L2, CCL5, CCL7, CCL8, CCN1, CCN2, CCN3, CCR1, CCR10, CCR3, CCR4, CCR5, CCR6, CCR7, CCR8, CCR9, CCRL2, CD14, CD19, CD1A, CD1B, CD1C, CD1D, CD1E, CD209, CD22, CD244, CD247, CD28, CD320, CD3D, CD3E, CD3G, CD4, CD40, CD40LG, CD48, CD70, CD72, CD74, CD79A, CD79B, CD81, CD86, CD8A, CD8B, CDC42, CDC6, CDC73, CDH1, CDK1, CDK17, CDK2, CDK3, CDK4, CDK5, CDK7, CDK9, CDNF, CDY1, CDY1B, CDY2A, CDY2B, CDYL, CDYL2, CECR2, CELA1, CENPC, CER1, CETP, CGA, CGB1, CGB2, CGB3, CGB5, CGB7, CGB8, CHAF1A, CHAF1B, CHD1, CHD1L, CHD2, CHD3, CHD4, CHD5, CHD6, CHD7, CHD8, CHD9, CHEK1, CHGA, CHGB, CHIT1, CHP1, CHP2, CHRAC1, CHTOP, CHUK, CIITA, CIRSR, CIT, CKLF, CLCF1, CLDN4, CLEC11A, CLEC4M, CLNS1A, CLOCK, CMA1, CMKLR1, CMTM1, CMTM2, CMTM3, CMTM4, CMTM5, CMTM6, CMTM7, CMTM8, CNTF, CNTFR, COLEC10, COLEC12, CORT, CR2, CRABP1, CRABP2, CRB2, CREB1, CREBBP, CRH, CRHR1, CRHR2, CRIM1, CRIPTO, CRIPTO3, CRLF1, CRLF2, CRLF3, CRP, CSF1, CSF1R, CSF2, CSF2RA, CSF2RB, CSF3, CSF3R, CSH1, CSH2, CSHL1, CSK, CSNK2A1, CSPG5, CSRP1, CST4, CTBP1, CTBP2, CTCF, CTCFL, CTF1, CTLA4, CTR9, CTSB, CTSE, CTSG, CTSL, CTSS, CUL1, CUL2, CUL3, CUL4A, CUL4B, CUL5, CX3CL1, CX3CR1, CXCL1, CXCL10, CXCL11, CXCL12, CXCL13, CXCL14, CXCL16, CXCL17, CXCL2, CXCL3, CXCL5, CXCL6, CXCL8, CXCL9, CXCR1, CXCR2, CXCR3, CXCR4, CXCR5, CXCR6, CXXC1, CYBB, CYLD, CYSLTR1, CYSLTR2, DAPK3, DAXX, DCD, DCK, DDB1, DDB2, DDX17, DDX21, DDX50, DEFA1, DEFA1B, DEFA3, DEFA4, DEFA5, DEFA6, DEFB1, DEFB103A, DEFB103B, DEFB104A, DEFB104B, DEFB105A, DEFB105B, DEFB106A, DEFB106B, DEFB107A, DEFB107B, DEFB108B, DEFB110, DEFB112, DEFB113, DEFB114, DEFB115, DEFB116, DEFB118, DEFB119, DEFB121, DEFB123, DEFB124, DEFB125, DEFB126, DEFB127, DEFB128, DEFB129, DEFB130A, DEFB130B, DEFB131A, DEFB131B, DEFB132, DEFB134, DEFB135, DEFB136, DEFB4A, DEFB4B, DEK, DES, DHX58, DKK1, DLL4, DMAP1, DMBT1, DNAJC1, DNAJC2, DND1, DNMT1, DNMT3A, DNMT3B, DNMT3L, DNTTIP2, DOT1L, DPF1, DPF2, DPF3, DPPA3, DPY30, DR1, DTX3L, DUOX1, DUOX2, DZIP3, E2F6, EBI3, ECD, ECPAS, EDN1, EDN2, EDN3, EDNRA, EDNRB, EED, EGF, EGFR, EHMT1, EHMT2, EID1, EID2, EID2B, EIF2AK2, ELANE, ELAVL1, ELN, ELP1, ELP2, ELP3, ELP4, ELP5, ELP6, EMSY, ENDOU, ENG, ENY2, EP300, EP400, EPC1, EPC2, EPGN, EPO, EPOR, EPPIN, ERAP1, ERAP2, ERBB4, ERCC6, EREG, ESM1, ESR1, ESR2, ESRRA, ESRRB, ESRRG, EXOSC1, EXOSC2, EXOSC3, EXOSC4, EXOSC5, EXOSC6, EXOSC7, EXOSC8, EXOSC9, EYA1, EYA2, EYA3, EYA4, EZH1, EZH2, F2R, F2RL1, FABP12, FABP2, FABP3, FABP4, FABP5, FABP6, FABP7, FABP9, FAM3B, FAM3C, FAM3D, FAS, FASLG, FBL, FBRS, FBRSL1, FCER1G, FCGR2B, FCGR3A, FCGR3B, FCGRT, FCN2, FGA, FGF1, FGF10, FGF11, FGF12, FGF13, FGF14, FGF16, FGF17, FGF18, FGF19, FGF2, FGF20, FGF21, FGF22, FGF23, FGF3, FGF4, FGF5, FGF6, FGF7, FGF8, FGF9, FGFR1, FGFR2, FGFR3, FGFR4, FGFRL1, FGR, FIGNL2, FLT1, FLT3, FLT3LG, FLT4, FOS, FOXA1, FOXO1, FOXP1, FOXP2, FOXP3, FOXP4, FPR1, FPR2, FSHB, FSHR, FURIN, FYN, GADD45A, GADD45B, GADD45G, GAL, GALP, GALR2, GALR3, GAST, GATAD1, GATAD2A, GATAD2B, GBP2, GCG, GCGR, GDF1, GDF10, GDF11, GDF15, GDF2, GDF3, GDF5, GDF6, GDF7, GDF9, GDNF, GFAP, GFI1, GFI1B, GH1, GH2, GHR, GHRH, GHRHR, GHRL, GHSR, GIP, GIPR, GKN1, GLP1R, GLP2R, GLYR1, GMFB, GMFG, GNAI1, GNLY, GNRH1, GNRH2, GNRHR, GPER1, GPHA2, GPHB5, GPI, GPR17, GPR32, GPR33, GRAP2, GRB2, GREM1, GREM2, GRK2, GRN, GRP, GSE1, GSK3B, GTF2I, GTF3C4, GUCA2A, GZMB, HAMP, HASPIN, HAT1, HBEGF, HCFC1, HCFC2, HCK, HCST, HDAC1, HDAC10, HDAC11, HDAC2, HDAC3, HDAC4, HDAC5, HDAC6, HDAC7, HDAC8, HDAC9, HDGF, HDGFL2, HDGFL3, HELLS, HFE, HGF, HIF1AN, HINFP, HIRA, HIRIP3, HJURP, HJV, HLA-A, HLA-B, HLA-C, HLA-DMA, HLA-DMB, HLA-DOA, HLA-DOB, HLA-DPA1, HLA-DPB1, HLA-DQA1, HLA-DQA2, HLA-DQB1, HLA-DRA, HLA-DRB1, HLA-DRB3, HLA-DRB4, HLA-DRB5, HLA-E, HLA-F, HLA-G, HLCS, HLTF, HMG20A, HMG20B, HMGB1, HMGN1, HMGN2, HMGN3, HMGN4, HMGN5, HMOX1, HNF4A, HNF4G, HP1BP3, HR, HRAS, HRG, HSP90AA1, HSP90AB1, HSPA1A, HSPA1B, HSPA1L, HSPA2, HSPA4, HSPA5, HSPA6, HSPA8, HTN1, HTN3, HTR1A, HTR3A, HTR3B, HTR3C, HTR3D, HTR3E, HUWE1, IAPP, ICAM1, ICAM2, ICOS, IDO1, IFI30, IFIH1, IFITM1, IFNA1, IFNA10, IFNA13, IFNA14, IFNA16, IFNA17, IFNA2, IFNA21, IFNA4, IFNA5, IFNA6, IFNA7, IFNA8, IFNAR1, IFNAR2, IFNB1, IFNE, IFNG, IFNGR1, IFNGR2, IFNK, IFNL1, IFNL2, IFNL3, IFNLR1, IFNW1, IGF1, IGF1R, IGF2, IGF2R, IGH, IGK, IGL, IKBKB, IKBKE, IKBKG, IKZF1, IKZF3, IL10, IL10RA, IL10RB, IL11, IL11RA, IL12A, IL12B, IL12RB1, IL12RB2, IL13, IL13RA1, IL13RA2, IL15, IL15RA, IL16, IL17A, IL17B, IL17C, IL17D, IL17F, IL17RA, IL17RB, IL17RC, IL17RD, IL17RE, IL18, IL18R1, IL18RAP, IL19, IL1A, IL1B, IL1R1, IL1R2, IL1RAP, IL1RN, IL2, IL20, IL20RA, IL20RB, IL21, IL21R, IL22, IL22RA1, IL22RA2, IL23A, IL23R, IL24, IL25, IL26, IL27, IL27RA, IL2RA, IL2RB, IL2RG, IL3, IL31, IL31RA, IL32, IL33, IL33R, IL34, IL36A, IL36B, IL36G, IL36R, IL36RN, IL37, IL38, IL3RA, IL4, IL4R, IL5, IL5RA, IL6, IL6R, IL6ST, IL7, IL7R, IL9, IL9R, ILK, ING1, ING2, ING3, ING4, ING5, INHA, INHBA, INHBB, INHBC, INHBE, INO80, INO80B, INO80C, INO80D, INO80E, INPP5D, INS, INS-IGF2, INSL3, INSL4, INSL5, INSL6, INSR, IREB2, IRF1, IRF3, IRF5, IRF7, IRF9, ISG15, ISG20, ISG20L2, ITGAL, ITGAV, ITGB2, ITK, JADE1, JADE2, JADE3, JAG1, JAG2, JAK1, JAK2, JARID2, JDP2, JMJD1C, JMJD6, JUN, JUND, KANSL1, KANSL2, KANSL3, KAT2A, KAT2B, KAT5, KAT6A, KAT6B, KAT7, KAT8, KCNH2, KDM1A, KDM1B, KDM2A, KDM2B, KDM3A, KDM3B, KDM4A, KDM4B, KDM4C, KDM4D, KDM4E, KDM5A, KDM5B, KDM5C, KDM5D, KDM6A, KDM6B, KDM7A, KDM8, KDR, KEAP1, KIR2DL1, KIR2DL2, KIR2DL3, KIR2DL4, KIR2DL5A, KIR2DS1, KIR2DS3, KIR2DS4, KIR2DS5, KIR3DL1, KIR3DL2, KIR3DL3, KITLG, KL, KLKB1, KLRC1, KLRC2, KLRC3, KLRC4, KLRD1, KLRK1, KMT2A, KMT2B, KMT2C, KMT2D, KMT2E, KMT5A, KMT5B, KMT5C, KNG1, KRAS, L3MBTL1, L3MBTL2, L3MBTL3, L3MBTL4, LACRT, LALBA, LANCL1, LAS1L, LAT, LBP, LBR, LCK, LCN1, LCN10, LCN12, LCN15, LCN2, LCN6, LCN8, LCN9, LCNL1, LCP2, LEAP2, LECT2, LEFTY1, LEFTY2, LEO1, LEP, LEPR, LGMN, LGR4, LGR5, LGR6, LHB, LHCGR, LIF, LIFR, LILRB3, LIMS1, LMBR1, LMBR1L, LOC102723407, LOC102724971, LPA, LRP1, LRSAM1, LRWD1, LTA, LTB, LTB4R, LTB4R2, LTBP1, LTBP2, LTBP3, LTBP4, LTBR, LTF, LYN, LYZ, MALT1, MANF, MAP2K1, MAP2K2, MAP3K14, MAP3K7, MAP3K8, MAPK1, MAPK14, MAPK3, MAPK8, MAPKAPK3, MAPT, MARCO, MASP1, MASP2, MASTL, MAVS, MAX, MAZ, MBD1, MBD2, MBD3, MBD4, MBD5, MBD6, MBIP, MBL2, MBTD1, MC1R, MC2R, MC3R, MC4R, MCHR1, MCHR2, MCRS1, MDC1, MDK, MEAF6, MECP2, MEN1, MET, MGA, MIA, MICA, MICB, MIF, MLLT1, MLLT10, MLLT6, MLN, MLNR, MMP12, MMP9, MORF4L1, MORF4L2, MOV10, MPHOSPH8, MPL, MPO, MR1, MRGBP, MSH6, MSL1, MSL2, MSL3, MSR1, MST1, MSTN, MTA1, MTA2, MTA3, MTF2, MTNR1A, MTNR1B, MUC4, MUC5AC, MX1, MX2, MYBBP1A, MYDGF, MYO1C, MYSM1, NAA60, NAMPT, NAP1L1, NAP1L2, NAP1L4, NASP, NAT10, NBN, NCK1, NCK2, NCOA1, NCOA2, NCOA3, NCOA6, NCOR1, NCOR2, NCR1, NCR2, NCR3, NDP, NDRG1, NEDD4, NEK6, NEK9, NENF, NEO1, NFAT5, NFATC1, NFATC2, NFATC3, NFATC4, NFKB1, NFKBIA, NFKBIB, NFKBIE, NFKBIZ, NFRKB, NFYA, NFYB, NFYC, NGF, NGFR, NIPBL, NLRX1, NMB, NMBR, NOC2L, NOD1, NOD2, NODAL, NOS1, NOS2, NOX1, NOX3, NOX4, NOX5, NPAS2, NPFF, NPM1, NPM2, NPPA, NPPB, NPPC, NPR1, NPR3, NPY, NR0B1, NR0B2, NR1D1, NR1D2, NR1H2, NR1H3, NR1H4, NR1I2, NR1I3, NR2C1, NR2C2, NR2E1, NR2E3, NR2F1, NR2F2, NR2F6, NR3C1, NR3C2, NR4A1, NR4A2, NR4A3, NR5A1, NR5A2, NR6A1, NRAS, NRG1, NRG2, NRG3, NRG4, NRP1, NRP2, NRTN, NSD1, NSD2, NSD3, NSL1, NTF3, NTF4, NTS, NUCLEOLIN, NUDT6, OAS1, OASL, OBP2A, OBP2B, OGA, OGFR, OGN, OGT, OLR1, OPRD1, OPRK1, OPRL1, OPRM1, ORM1, ORM2, OSGIN1, OSM, OSMR, OSTN, OXT, OXTR, PADI1, PADI2, PADI3, PADI4, PAEP, PAF1, PAGR1, PAK1, PAK2, PAK3, PAK4, PAK5, PAK6, PARG, PARP1, PARP2, PARP3, PAXIP1, PBK, PBRM1, PCGF1, PCGF2, PCGF3, PCGF5, PCGF6, PCNA, PCSK1, PCSK2, PDCD1, PDF, PDGFA, PDGFB, PDGFC, PDGFD, PDGFRA, PDGFRB, PDGFRL, PDIA2, PDIA3, PDK1, PDP1, PDYN, PELP1, PENK, PF4, PF4V1, PGC, PGF, PGLYRP1, PGLYRP2, PGLYRP3, PGLYRP4, PGR, PGRMC2, PHC1, PHC2, PHC3, PHF1, PHF10, PHF12, PHF13, PHF14, PHF19, PHF2, PHF20, PHF20L1, PHF21A, PHF8, PHIP, PI15, PI3, PIK3CA, PIK3CB, PIK3CD, PIK3CG, PIK3R1, PIK3R2, PIK3R3, PIK3R5, PIWIL4, PKM, PKN1, PLA2G2A, PLAAT4, PLAU, PLAUR, PLCG1, PLCG2, PLSCR1, PLTP, PLXNA1, PLXNA2, PLXNA3, PLXNA4, PLXNB1, PLXNB2, PLXNB3, PLXNC1, PLXND1, PMCH, PML, PMP2, PNOC, POGZ, POLE3, POMC, PPARA, PPARD, PPARG, PPARGC1A, PPBP, PPIA, PPM1G, PPP2CA, PPP3CA, PPP3CB, PPP3CC, PPP3R1, PPP3R2, PPP4C, PPP4R2, PPP4R3A, PPP4R3B, PPY, PRDM1, PRDM11, PRDM12, PRDM13, PRDM14, PRDM16, PRDM2, PRDM4, PRDM5, PRDM6, PRDM7, PRDM8, PRDM9, PRDX1, PRDX2, PRF1, PRKAA1, PRKAA2, PRKAB1, PRKAB2, PRKAG1, PRKAG2, PRKAG3, PRKCA, PRKCB, PRKCD, PRKCG, PRKCQ, PRKDC, PRL, PRLH, PRLHR, PRLR, PRMT1, PRMT2, PRMT5, PRMT6, PRMT7, PRMT8, PRMT9, PROC, PROCR, PROK1, PROK2, PRPF31, PRR14, PRTN3, PSIP1, PSMB8, PSMC1, PSMC2, PSMC3, PSMC4, PSMC5, PSMC6, PSMD1, PSMD10, PSMD11, PSMD13, PSMD14, PSMD2, PSMD3, PSMD4, PSMD5, PSMD6, PSMD7, PSMD8, PSME1, PSME2, PSME3, PSPN, PTAFR, PTGDR, PTGDR2, PTGDS, PTGER1, PTGER2, PTGER3, PTGER4, PTGFR, PTGS2, PTH, PTH1R, PTH2, PTH2R, PTHLH, PTK2, PTK2B, PTN, PTPN11, PTPN6, PTPRC, PTX3, PYY, QRFP, R3HDML, RABEP1, RABEP2, RAC1, RAC2, RAC3, RAD51, RAD54B, RAD54L, RAD54L2, RAET1E, RAET1G, RAET1L, RAF1, RAG1, RAG2, RAI1, RARA, RARB, RARG, RASGRP1, RASGRP3, RB1, RBBP4, RBBP5, RBBP7, RBP1, RBP2, RBP4, RBP5, RBP7, RBX1, RCC1, RCOR1, RCOR3, REG1A, REG3G, RELA, RELB, REST, RETN, RETNLB, RFX5, RFXANK, RFXAP, RHOA, RIGI, RING1, RIOX1, RIOX2, RLIM, RLN1, RLN2, RLN3, RMI1, RNASE2, RNASE3, RNASE7, RNASEL, RNF168, RNF2, RNF20, RNF40, RNF8, ROBO1, ROBO2, ROBO3, RORA, RORB, RORC, RPS6KA3, RPS6KA4, RPS6KA5, RRP8, RSAD2, RSF1, RUVBL1, RUVBL2, RXFP1, RXFP2, RXFP3, RXRA, RXRB, RXRG, RYBP, S100A1, S100A10, S100A11, S100A12, S100A13, S100A14, S100A16, S100A2, S100A3, S100A5, S100A6, S100A7, S100A7A, S100A8, S100A9, S100B, S100G, S100P, S100Z, S1PR1, S1PR2, SAA1, SAA2, SAFB, SAP130, SAP18, SAP25, SAP30, SAP30L, SATB1, SATB2, SBDS, SCG2, SCGB3A1, SCMH1, SCML2, SCML4, SCT, SCTR, SDC1, SDC2, SDC3, SDC4, SECTM1, SEM1, SEMA3A, SEMA3B, SEMA3C, SEMA3D, SEMA3E, SEMA3F, SEMA3G, SEMA4A, SEMA4B, SEMA4C, SEMA4D, SEMA4F, SEMA4G, SEMA5A, SEMA5B, SEMA6A, SEMA6B, SEMA6C, SEMA6D, SEMA7A, SEMG1, SEMG2, SENP1, SENP3, SEPTIN7, SERPINA3, SERPIND1, SET, SETD1A, SETD1B, SETD2, SETD3, SETD5, SETD6, SETD7, SETDB1, SETDB2, SETMAR, SF3B1, SF3B3, SFMBT1, SFMBT2, SFPQ, SFTPA1, SFTPA2, SFTPD, SGF29, SH2D1A, SH2D1B, SH3BP2, SHC1, SHC2, SHC3, SHC4, SHPRH, SIN3A, SIN3B, SIRT1, SIRT2, SIRT6, SIRT7, SKIC2, SKP1, SLC10A2, SLC11A1, SLC22A17, SLC29A3, SLC40A1, SLF1, SLIT1, SLIT2, SLPI, SLURP1, SMARCA1, SMARCA2, SMARCA4, SMARCA5, SMARCAD1, SMARCAL1, SMARCB1, SMARCC1, SMARCC2, SMARCD1, SMARCD2, SMARCD3, SMARCE1, SMYD1, SMYD2, SMYD3, SMYD4, SNAI2, SOCS1, SOCS3, SOD1, SORT1, SOS1, SOS2, SP1, SP100, SP140, SPAG11A, SPAG11B, SPEN, SPINK5, SPOP, SPP1, SRC, SRCAP, SRSF1, SRSF3, SS18L1, SS18L2, SSRP1, SST, SSTR1, SSTR2, SSTR5, STAB2, STAT1, STAT3, STC1, STC2, STING1, STK4, SUDS3, SUPT16H, SUPT3H, SUPT6H, SUPT7L, SUV39H1, SUV39H2, SUZ12, SYK, SYNCRIP, SYTL1, TAC1, TACR1, TADA1, TADA2A, TADA2B, TADA3, TAF1, TAF10, TAF12, TAF1L, TAF2, TAF3, TAF4, TAF5, TAF5L, TAF6, TAF6L, TAF7, TAF8, TAF9, TAF9B, TAFA1, TAFA2, TAFA3, TAFA4, TAFA5, TANK, TAP1, TAP2, TAPBP, TAPBPL, TBK1, TBL1XR1, TCF7L2, TCHHL1, TDG, TDRD3, TDRD7, TDRKH, TEC, TEK, TET1, TET2, TET3, TEX10, TFDP1, TFPT, TFR2, TFRC, TG, TGFA, TGFB1, TGFB2, TGFB3, TGFBR1, TGFBR2, TGFBR3, THBS1, THPO, THRA, THRB, TIE1, TINAGL1, TK2, TKFC, TLE1, TLE2, TLE4, TLK1, TLK2, TLR1, TLR2, TLR3, TLR4, TLR7, TLR8, TMPRSS6, TMSB10, TMSB15A, TMSB15B, TMSB4X, TMSB4Y, TNC, TNF, TNFAIP3, TNFRSF10A, TNFRSF10B, TNFRSF10C, TNFRSF10D, TNFRSF11A, TNFRSF11B, TNFRSF12A, TNFRSF13B, TNFRSF13C, TNFRSF14, TNFRSF17, TNFRSF18, TNFRSF19, TNFRSF1A, TNFRSF1B, TNFRSF21, TNFRSF25, TNFRSF4, TNFRSF6B, TNFRSF8, TNFRSF9, TNFSF10, TNFSF11, TNFSF12, TNFSF13, TNFSF13B, TNFSF14, TNFSF15, TNFSF18, TNFSF4, TNFSF8, TNFSF9, TNP1, TNP2, TONSL, TOP2A, TOP2B, TOR2A, TP53, TP53BP1, TPM2, TPT1, TRAF3, TRH, TRHR, TRIM16, TRIM22, TRIM24, TRIM27, TRIM28, TRIM33, TRIM5, TRPC4AP, TRRAP, TSHB, TSHR, TSLP, TSSK6, TTK, TUBB3, TXK, TXLNA, TYK2, TYMP, TYROBP, TYW5, UBE2A, UBE2B, UBE2D1, UBE2D3, UBE2E1, UBE2H, UBE2N, UBE2T, UBN1, UBR1, UBR2, UBR5, UBR7, UBXN1, UCHL5, UCN, UCN2, UCN3, UHRF1, UHRF2, UIMC1, ULBP1, ULBP2, ULBP3, UMODL1, UNC93B1, USP11, USP12, USP15, USP16, USP17L2, USP21, USP22, USP3, USP36, USP44, USP46, USP49, USP7, UTS2, UTS2B, UTY, VAV1, VAV2, VAV3, VCAM1, VDR, VEGFA, VEGFB, VEGFC, VEGFD, VGF, VIM, VIP, VIPR1, VIPR2, VPS72, VRK1, VTN, WAC, WDR5, WDR77, WDR82, WFDC2, WFIKKN1, WNT5A, WSB2, XCL1, XCL2, XCR1, YAF2, YBX1, YEATS2, YEATS4, YWHAB, YWHAE, YWHAZ, YY1, ZAP70, ZBTB16, ZBTB33, ZBTB7C, ZC3HAV1, ZC3HAV1L, ZCWPW1, ZFP57, ZGPAT, ZHX1, ZMYM2, ZMYM3, ZMYND11, ZMYND8, ZNF217, ZNF516, ZNF532, ZNF541, ZNF592, ZNF687, ZNF711, ZNHIT1, ZRANB3, ZYX, ZZZ3

Column: mmc1.xlsx-Sheet1-Table_S1_DNB_list
Caption: Supplementary material
Genes (52): ACKR4, APOBEC3A, AQP9, ARID1A, ARID1B, BCORL1, BMP6, BRWD1, CHP2, CLEC4M, CMKLR1, CMTM4, CXCL16, CXCR2, DDB2, DEFB1, EZH2, FABP3, FCGR3B, FGF14, FGF16, FGF3, FGF5, FPR2, GCGR, GDF7, GPI, GSK3B, GZMB, HAMP, HMOX1, IL10, IL13RA2, IL19, IL31, INSL5, LEPR, LILRB3, MAP3K14, MAPK8, MBL2, MST1, NR1I2, NRP2, NTF3, PADI3, PHF2, PIK3CB, PRKAA2, PSMD1, PSMD2, RAG1
